Paper: PMC11026622
Source: Rummagene, which extracts columns of genes from supplementary tables. Genes are given as human symbols even where the study used another organism, and not in the table's order.

Column: fgene-15-1292757.nxml-TABLE_1-Name; fgene-15-1292757.nxml-TABLE_1-Ensembl_ID
Genes (9): ACTL6A, GSK3B, POLR1B, PLK4, RBBP7, SNRPD1, PPP2CA, BECN1, RFC4

Column: Table2.DOCX-0-Gene
Genes (10): GSK3B, SNRPD1, POLR1B, RFC4, RBBP7, ACTL6A, GAPDH, PLK4, PPP2CA, BECN1
